Source: Rummagene, which extracts columns of genes from supplementary tables. Genes are given as human symbols even where the study used another organism, and not in the table's order.

Genes (9): ACACB CEL CKM CYP4F3 GPAT3 HNMT LYPLA2 PHGDH UCK2
Column: 12885_2020_Article_7345.nxml--Gene_ID; 12885_2020_7345_MOESM2_ESM.docx-0-Supplementary_Table_2_qRT-PCR_Primers_for_nine_metabolic_genes
Caption: we randomly divided the 541 TCGA EC patients into a training cohort (n = **2**)  Multivariate Cox regression selected 9 MR-DEGs correlated to endometrial cancer patient OSCYP4F3CELGPAT3LYPLA2HNMTPHGDHCKMUCK2ACACB

Paper: PMC7487491
